Paper: PMC4207828
Source: Rummagene, which extracts columns of genes from supplementary tables. Genes are given as human symbols even where the study used another organism, and not in the table's order.

Column: ppat.1004466.s005.docx-0-Gene
Caption: **Table S1**  Primer sequences. Gene names, NCBI IDs and forward and reverse sequences of the genes analysed in this study.(DOCX)  Click here for additional data file
Genes (7): CCL5, CCR2, CCR1, RPL32, CCR5, KITLG, CCL2
